Source: Rummagene, which extracts columns of genes from supplementary tables. Genes are given as human symbols even where the study used another organism, and not in the table's order.

Genes (29): BRAF, BTK, AURKB, ERBB4, AURKA, EGFR, DYRK1B, IGF1R, FLT3, GSK3B, BMPR2, CHEK1, CDK9, CSNK1G2, DCLK1, FGFR2, FGFR3, CSNK1D, CDK2, EPHA2, CDK3, ALK, CSF1R, CDK7, MAPK3, ERBB2, PTK2, AXL, AKT2
Column: pnas.2306414120.sapp.pdf-6-AKT1

Genes (26): MAP2K2, MAPK8, PAK2, PAK4, IKBKB, PDGFRB, INSR, MAPK9, MAP3K9, MET, MAP3K4, KIT, MARK3, PDPK1, MKNK1, CDK16, PIK3CA, MAPKAPK2, MAPK10, MAP2K1, PIK3C2B, MKNK2, PAK1, PIK3CG, PDGFRA, STK11
Column: pnas.2306414120.sapp.pdf-7-IKK-alpha

Genes (21): NTRK1, TEK, SRPK3, ROCK2, STK32C, PLK3, ULK2, ZAP70, SRC, PRKCE, KDR, RAF1, PLK1, RET, PLK4, PIM3, TSSK1B, TGFBR1, RIOK2, PIM2, NUAK2
Column: pnas.2306414120.sapp.pdf-8-PIM1

Genes (16): BRD9, KAT2B, BRD1, BPTF, SMARCA4, KAT2A, ATAD2B, BAZ2A, EP300, BRD7, BRPF3, CECR2, BAZ2B, BRPF1, SMARCA2, CREBBP
Column: pnas.2306414120.sapp.pdf-11-Target

Paper: PMC10483632
